Source: Rummagene, which extracts columns of genes from supplementary tables. Genes are given as human symbols even where the study used another organism, and not in the table's order.

Genes (19): KCNE1, JPH2, KCNE3, KCND3, ITGB1BP2, HRAS, JUP, KCNJ2, KCNE2, JAG1, KCNH2, KCNJ5, HCN4, KCNE5, HDAC1, KBTBD13, KCNA5, ILK, HDAC2
Column: 9247541.f1.docx-0-GPD1L
Caption: Table S1: the arrhythmia-related gene list. All the genes in the list have been reported to involve in the occurrence of arrhythmia. It was used to filter the proband's candidate mutations  Click here for additional data file

Genes (17): MIB1, MYH6, LMCD1, MYH11, LIMS2, MAP2K1, LAMP2, LMNA, MYH7B, KRAS, MAP2K2, KCNQ1, MYBPC3, LEFTY2, MYH7, LAMA4, LIMS1
Column: 9247541.f1.docx-0-KCNJ8

Genes (19): MYL7, MYLK2, MYO6, MYOT, MYLK, MYPN, NEBL, NEB, MYL3, MYOM1, MYOZ3, MYLK3, MYOZ2, NEXN, MYZAP, MYL5, MYOZ1, NEURL2, MYOM2
Column: 9247541.f1.docx-0-MYL2

Genes (19): OBSCN, PALLD, PKP2, PDLIM3, NRG1, PLN, OBSL1, PARVB, NODAL, PDLIM1, NOS1AP, PDLIM5, NOTCH1, NRAS, NPPA, PAK1, PDLIM7, PDE5A, NRAP
Column: 9247541.f1.docx-0-NKX2-5

Genes (18): SCN3B, SDHA, SCN5A, SGCD, SCN1B, SCN4B, RANGRF, PPP3R1, RBM20, PRKAG2, RYR1, RYR2, RAF1, PPP3CA, PRKCE, SCN2B, PTPN11, SHOC2
Column: 9247541.f1.docx-0-POLR2M

Genes (18): SYNE1, SYNE2, SLC8A1, SMYD1, TBX20, SMYD2, TGFBR1, TCAP, SLMAP, SNTA1, TBX5, SOS1, TGFB3, SLC2A10, TGFB2, SMAD3, TGFBR2, SYNM
Column: 9247541.f1.docx-0-SLC25A4

Genes (19): UNC45B, TTN, TMPO, TPM3, TRIM54, TRPM4, TPM1, VCL, TMOD1, TRDN, TPM2, TRIM63, TTR, TNNT2, TNNI3, TRIM55, TXNRD2, TNNT1, TNNC1
Column: 9247541.f1.docx-0-TMEM43

Genes (9): MKKS, TRPM4, UMODL1, AGL, OBSCN, CDKN1C, MED13L, DLL1, DPP6
Column: BMRI2021-9247541.nxml--Gene_name
Caption: were identified (Table S1). All filtered variants were predicted by 3 different bioinformatics programs (**Table 2**)  Variants identified by WES in combination with cardiomyopathy-related gene filter in the familyAGLOBSCNDLL1DPP6CDKN1CMED13LTRPM4MKKSUMODL1

Paper: PMC8075657
